Paper: PMC7198491 (part 3 of 3)
Source: Rummagene, which extracts columns of genes from supplementary tables. Genes are given as human symbols even where the study used another organism, and not in the table's order.

Column: 41598_2020_64311_MOESM5_ESM.xlsx-M5_-_P0_v_P4_Up-target_id
Caption: expressed at each passage (P0 was the reference), and for each medium (Supplementary Table **S4**)  Supplementary information5
Genes (1265): RETSAT RAB32 SQSTM1 UTRN MAPK9 ARHGEF5 PRR13 PPM1H RPS6KA3 THBS3 BLZF1 TSPO EPG5 EEF1A2 TXN MFAP4 PPM1K PKM DOK1 ZNF528 EMP1 H2BC21 LIMK1 MAP4 DMPK MEIS3 CCND2 GNB1 LMNA AIFM2 PALLD CDC42BPA FBXL2 TPM4 CCNYL1 CROT TNFRSF21 WDR44 SEL1L3 TDRD7 DAPK3 CCSER2 ENTREP3 KCTD9 EIF6 SCG2 SECTM1 ARHGAP26 RNF217 CYB5A TMBIM1 ZFC3H1 UBALD1 RGS4 PDCD1LG2 NPLOC4 TAGLN3 SEL1L PALM2AKAP2 RCAN2 FST EPAS1 HMOX1 LRPAP1 NFKBIZ CLMP CAPG ARF4 TRIM22 SPX TAGLN SAT1 HSD17B11 TANC2 EHD2 S100A11 DYNC1LI1 CCDC6 MTPN ACTB CHAC1 HMGA1 GRP VMO1 ARHGAP18 RBPMS CCDC80 BCL2L1 C1GALT1 HIF1AN CUL4B VAMP4 HBEGF NACC2 HTR1D SEPTIN9 MYPOP RBMS2 RRAS2 CPPED1 BTBD7 CCL2 COMP SPATS2 NCEH1 LARGE1 FTH1 PLK2 SFXN3 MCOLN2 MAPRE3 NCLN SCRN1 NOL6 MEAK7 NRIP3 ZHX2 ITGA2 PIGG UGP2 DUSP6 PTX3 CHMP5 BTG1 CYSTM1 H2BC12 NCS1 ETF1 GLIPR1 TRIM21 FZD7 AGFG2 CACNA1A VCL PICALM DYNLT3 NCDN BMERB1 EFHD2 AP5Z1 ATG4A HSPH1 KAT2B NME4 MARCHF4 SACK1G SHC1 KCNE4 GBP2 NENF ACTR3 ADAM15 TRIM8 TRIOBP COMMD9 STUB1 FGF1 LPCAT1 CLCA2 TRIP12 RALA PRRX1 MTRR STK17B INPPL1 CDH11 CARS1 PTPRK STING1 COTL1 GATAD2A LIMA1 LDAF1 FAM171A1 FAM177A1 SPHK1 RABAC1 RNF112 LPP PGD RNASE4 RMND1 WDR1 NR3C1 DUSP1 MYL9 ITGB1 SCPEP1 DPY19L1 CCND1 LZTR1 PYROXD1 NT5C2 PLEKHO1 DCUN1D4 CACNA2D3 TSPAN7 MSANTD3 ABHD6 PAFAH1B1 NTN4 DDIT3 DHRSX ZC2HC1A CMIP TPBG ARHGEF2 CDC42EP4 CCDC18 H2BC5 ACOT7 YKT6 MFAP5 SPEG KCTD4 ENG DGKA CHMP4C CTTNBP2NL CEP170B RNF19A STRADB GOLGA2 CPA4 SPTBN2 ZYX PLAT LRP3 PHLDA3 ADGRB2 GNAI1 SIL1 ACKR1 ADAMTS1 EEIG1 MRGPRF SSBP2 AHRR MARCHF5 CAV2 FIBIN PARP9 CDC37 MET DOCK10 P4HA3 NFKB2 CHST3 NEK7 CTNNA1 MAP1LC3B2 ARG2 HLA-B AMD1 MKLN1 MAP1B PSG4 CTNNAL1 MED10 CCDC28A ADPGK SERP2 ZNFX1 NUCB2 NBPF14 PVR PPP6R1 RRAS TFPI2 FXYD5 A1BG S100A10 ITGA5 PHLDA2 CMKLR2 CYLD TRADD SECISBP2L ENTPD7 PRKACB CD59 ATP8B1 CSNK1G3 DSE LPAR1 CAVIN3 CERCAM LIPA TRIO FEZ1 TMEM245 C12orf75 MAP1S VASP PLCXD2 ARMCX2 SGMS2 BTN2A1 ETNK1 ANXA1 HLA-C IL13RA2 GFPT1 LRP10 RAB6B STXBP1 ALDH1A3 PARP12 SASH1 TBC1D16 GOLIM4 GADD45A PYGL HTATIP2 SLC16A2 AGPAT2 H2AC19 MSN ID3 IGFBP6 OAS1 ANXA3 IFI44 MARK4 BTN3A3 RAB11FIP5 SESTD1 PTP4A2 FHL1 GALNT5 INF2 MRAS IDS PRSS23 RFK MYO1E ATP11A NR2F2 RIN3 TNPO1 HERC6 CPED1 TMX4 MME ATP6V1E1 F2RL2 TRAPPC4 TMTC1 NOTCH2 SPIRE1 PCDH9 TMEM167A NDRG1 FRMD8 CAPZA1 CLIC4 TNFRSF11B RAB10 KCTD13 IFI27L1 GABARAPL1 GET1 MAPK7 CHPF GLRX AVEN TPRG1L CD151 LRRC32 IKBKG CCNQ ATP11C MGST1 LRRC42 JUND TMOD3 MYPN ANTXR2 FKBP1B TAP2 PJA2 LAMA4 PLAU HEBP1 TCP11L1 CITED4 KIF3B PARP14 P3H2 EGFL7 C11orf24 PELO BCL10 AEN TXNRD1 LPCAT2 SLC16A3 HOMER3 PPP3CA NRBP2 THBS2 CHMP1B TIMP1 MAP4K5 CARM1 GLTP PIP5K1C MSRB3 FBXL4 PDE8A FMNL2 SMIM14 AFF1 PLAUR CNKSR3 DUSP4 SCYL2 GUCY1A2 ITGA6 ZMIZ2 ZNF668 MYADM MITF MAFG PDLIM7 CRYZ KITLG MAP4K4 ATP6V1D MAP1LC3B RNASEH1 RECK RHOC PLA2G4A TENT5A STX12 NSF H2AC6 PLBD2 RIC8A HELZ2 TPR CFLAR ESM1 SLC25A30 SLC9B2 ACTN1 EBNA1BP2 FN1 H2BC12L EGLN2 MR1 TUBB2A TSPAN17 TTC7B AKR1B1 MEGF6 BOC SLC1A1 ADK SP110 TOR1AIP2 LAYN PIEZO1 SLC2A6 POLR3H CHPT1 UBASH3B MAFF PTP4A1 AOX1 CD55 IFT54 SLC41A2 ARHGAP22 AMPD2 ATOH8 ENAH HYCC1 RTCA CKAP4 GOLM1 PSMD14 LYSMD2 ASPHD1 RSAD2 RALGPS2 PCYT1A UBC CMPK2 COPZ2 PRDX1 SNAI2 ZCCHC17 H4C14 ZMAT3 PCGF1 CADM3 PRR5L KCTD1 ATL1 ENTPD6 NSMCE1 TES TUBA1A UPP1 NPDC1 WIPI2 TNFRSF10D TRIM39 EXT1 RAB23 CYB5R3 BCL7B L3MBTL3 HFE PTGER4 DOK4 NR2F1 ARL6IP5 PRPS1 TSPYL2 CCDC50 OSTF1 RPS6KB2 DAAM1 NXPE3 SP100 PLP2 TPM3 SMURF2 LRRN3 LAMC2 CNRIP1 LARP6 F2R GLUL USP14 DKK3 SLC25A28 OCIAD2 MBOAT7 ITGA1 GSDME DUSP10 NCOA3 CCDC102B RAB3GAP1 MAPKAP1 EXOSC4 ATP9A PIEZO2 BPGM ARHGAP10 PLEKHO2 NIBAN2 SAR1A ATOSB ATF4 RHOJ CREB3 ABL2 ASPH HLCS NRBF2 ALKBH6 NBL1 SNTB2 PMAIP1 ARHGEF28 GAB2 LASP1 AFAP1 NABP1 NDUFAF2 QSOX1 CXCL1 PLPP1 GATA2 AVPI1 TGIF2-RAB5IF MTCL1 STK40 BTN3A2 TGFBR2 CALU DLG1 SLFN5 SPOPL SPR PHACTR2 SAMD9 BMPER RASAL2 DPH3 PAFAH1B2 FICD FSTL3 GALNT12 EPHA4 MED15 TGIF1 GBP1 TSPYL1 TMED3 RCAN1 FLNA TMEM217 TMEM54 MX2 KCNT2 SPATA18 LURAP1L GPRC5A GLS TGM2 PTGS2 RUSC2 LMAN1 GBE1 SLMAP EOLA2 MAX BST2 MAP3K3 RHOG RNF187 SERPINB8 ACSL4 TTLL7 ZG16B DOCK4 FAM89B CDIP1 PPP1R12C RUBCN ARSB PLOD2 MAPK12 HGS SUGT1 BCAR3 CAPN2 SLC1A5 CBS NLRP1 FKBP11 BAG3 PPP2R1B RAD50 DKK1 RTN4 RTL8C KPNA1 TUBE1 PLK3 DCTN1 CBR1 SCN9A SRXN1 PARP4 ADGRF1 IFI27 ADIRF SPHK2 TOP6BL CYB561D2 GDF11 AZI2 BTBD19 KANK1 CDKN2B ODAPH ATG101 LOX XPO6 TBC1D19 EPS8 DRAM1 NOX5 PXN FBXO33 SEC22B AGRN EML1 S100A16 SP140L ARHGDIA CBX6 STAT6 GAS1 VGLL3 TPM2 ID2 GMPPA GNAQ TAGLN2 FKBP14 CPEB2 SIRT7 GNG12 MAST2 MAN2A1 RASSF1 PCDH10 ACOT9 ME1 FURIN PMM1 PLA2R1 TNFRSF10A GRAMD2B BBS7 SEC14L2 STC2 GLIPR2 ATP6V1F XAF1 TPD52L2 PIP4P2 PPP2R5B NHERF1 RNF103-CHMP3 LRRC8D NMT2 FOXP4 ADGRE5 UBFD1 PEAR1 BTN2A2 AHNAK AKR1C3 BABAM1 SLC25A26 CARS2 RIGI NPTN EPHA2 CLCN3 FOSL1 USO1 PYGB NOG CXCL8 TSC22D4 TALDO1 DYRK1B GNPNAT1 SELENOW DDAH1 JUN UBE2H EPB41L3 CDKN2A TP53I3 PAPSS2 RBCK1 SHB LACC1 CDC42EP1 TSPAN5 CAPN1 IFIT2 LIMCH1 CAP1 SLPI DPYD TFE3 RAB3GAP2 SLC75A1 RHBDF1 OAS2 GBP3 SAMD4A CD44 MTURN SPTBN1 DNAJB14 NRK TLR4 SCD5 GNPDA2 OSGIN1 CD68 CD82 TMEM200A SESN3 CAVIN1 RSU1 DCBLD2 YWHAH SMYD2 UBQLN1 HSPB6 ATP2C1 DUSP5 SAMD9L BTBD3 MAP1A C19orf25 SMG7 CD63 PPP1R3C GRAMD1B AKR1B10 ANKRD6 GBA1 TBC1D23 SRGN UFD1 ATP10D FLAD1 SNX29 CCDC149 RIPK2 PTGES TGFB1 SAMD14 TNK2 TMEM250 PTRH2 WDR43 FBXO10 EPS15 FAM174A UBE2A H1-2 ATP6V0E1 ABCC4 SHFL KIF3C LRRFIP2 FGF2 WFDC1 CCN1 SEMA4F SLC15A3 TMEM14A ATG2A SH3BP5L RNF145 PAWR BCORL1 MBP DDA1 KPNA3 PLS3 LOXL2 SNX24 KIAA0930 GPX8 NIPA1 CYBRD1 SLC39A11 DYNC1H1 GLRB CDC42EP3 LRRC8A ACTA2 ZDHHC2 HTT KLC2 IFIT3 EXOC6B DSTN CYB561 NAB2 PXDN SLC44A1 SUSD1 C19orf33 FSCN1 PSMD2 SIN3B TRIM16 USP18 SETD7 ADI1 DAB2 ABCC1 HSPB1 CYP1B1 PLCB4 CERT1 EHBP1 PPP1R12A FAM24B PLCB1 VAMP3 SNAPC2 BTBD10 MRGPRX3 UHRF2 TAF13 VAT1 CORO2B MAK16 SAMHD1 MYC VKORC1 GSPT1 YWHAZ GDAP2 TTPAL UAP1 EPGN AMPD3 CAV1 ANPEP SVIL KCTD17 SH3D19 PEA15 SLC25A22 IARS1 ALDH3A2 BASP1 DBN1 BOLA2B DBNDD2 ADD1 BHMT2 MCFD2 SH3PXD2A CPEB1 IFI6 ARSJ DDX60 UST CHPF2 RNASEK PLEKHM1 UBR1 VIM CREM MLLT11 NUMBL NOP10 NPAS1 GCOM1 UCHL1 ODR4 PISD HSPB8 MYL12A CTSB VPS37A LAMC1 HHIP CLIP3 FLNC GSTO1 YWHAQ EIF2AK3 NADK RGMB FAM219A RANBP9 SEPTIN10 GNPTAB DNAJB9 DAGLB KIAA0513 FEZ2 TMEM70 THADA RND3 PI4K2A CSTB NUDT6 TNFRSF12A GTPBP2 PARVB CALD1 SGCB CTXN1 TIGAR CFL2 ITPRID2 MAOB MXD4 RRBP1 ITGA3 CDK7 PLXNA3 ZNRD2 REXO2 SLC38A1 GMFB AKT1S1 IFIH1 SRF ISG15 MCAM NRP2 INO80B KIFBP WDR47 FKBP1A ELOC NF2 SERPINE1 APC MCU RCN1 MXI1 MMP12 VRK2 PRKCH FADS3 TBC1D2 WNK4 GPN1 CCDC92 HEATR5A DSP DTX4 OPTN RAB3B HECW2 EHD3 MICOS10-NBL1 FTL ANKRD42 MBNL1 C11orf68 IFI44L PAM TAF7 SHISA4 SOCS6 MOSPD1 ATP1B3 CELF2 PML ZNF622 SLC7A11 JSRP1 MFGE8 CEPT1 LRP12 PIK3R3 EEA1 PRKAG2 AXL GSR CBLB TNIK FAM107B ETHE1 FBXL19 SLC22A23 NAMPT LHFPL2 NDST2 USP53 LYPD6B HABP4 SOCS2 PRR16 G3BP2 SLC3A2 SERAC1 DOCK7 STAM ARHGAP31 CCDC9B FLYWCH1 IL4R DCLK1 BAMBI AAK1 DNAJB4 SEMA3A PCNX1 C1orf216 BDNF SELENOM SLC10A3 OAS3 ALDH3A1 SH3KBP1 MX1 MARCKS SWAP70 CSRP1 FAM13B PLIN2 TMED7-TICAM2 STK17A PPDPF MDGA1 CMTM7 TNFAIP8 DDR2 NEXN MGLL CNTN3 GALNT1 BIN1 STX2 FAS SLC44A2 TFPI JCAD SMUG1 SPAG1 ESYT2 PKP4 MAP3K11 SH2D5 S100A6 SHQ1 CDKN1A ETV5 PDGFC EREG PNPLA2 RAB1B PDGFD MYO5A PPP1R18 CLINT1 CD9 KLHL21 QPCT CD14 PRNP GUK1 S100A13 SIRPA SH3RF1 STK39 IMPDH1 MAML2 TNS3 ERCC6 OAZ1 CAMK2D LGALS1 ANXA11 STOML1 CCPG1 TRAPPC1 DCPH1 IRF7 MTHFD2L MYL6 CAB39L MOSPD2 DPP4 ZHX3 FYN MYOF BCL2L2 OLA1 ALPK2 APOL1 PRSS12 CORO1C PERP ZNF274 ABCC3 MGAT5 CDK17 SCAF1 GYPC JADE2 CA5B ZEB2 EMC7 SLFN12 ITGA4 METTL8 PPA1 PKD2 LGALS3 PPME1 MVP UBE2E1 IFI27L2 LDHA UGDH KLF6 GCLM DEXI LY6E FCHSD1 OSBPL10 TBCC SSU72 L3HYPDH MAFK PIR DTX2 CLIP1 ARRDC3 IFIT1 REEP5 NIPAL3 PROS1 AIDA RUNX1 SDC3 PHLDB2 CCDC71L TSLIG3A CLIC1 DST HERC4 P4HB EVC G6PD IQGAP1 GNAI2 DCUN1D3 DIRAS3 WARS1 PPP1R15A PLIN3 DHRS7 EZR NDEL1 TUBB6 JOSD2 MFSD1 TUSC3 SH3BGRL3 PLSCR4 TLE4 SLC38A2 ZCCHC7 ERCC5 GPR176 PDE5A BRSK1 BIN3 TMSB10 MIER2 YPEL5 CDIN1 EMP3 TMEM171 ITPRIP DZIP1 SYNC STC1 OGFR DLGAP4 TTC1 ATOX1 KRT7 JAG1 NQO1 KLF5 FAM114A1 RFTN1 AP1S1 ANXA2 RASSF8 GOLGA3 VEPH1 RNF212 CLDN1 RAP1GDS1

Column: 41598_2020_64311_MOESM5_ESM.xlsx-M5_-_P0_v_P4_Down-target_id
Caption: expressed at each passage (P0 was the reference), and for each medium (Supplementary Table **S4**)  Supplementary information5
Genes (1117): IQSEC3 KIAA1549 FGFR2 FABP5 IFT122 MYO7A RPS3A CYP39A1 MMP24 THBS4 TMEM268 GLIS2 SFRP1 SOCS3 POGZ PPP1R7 CHST15 TMTC2 C2orf92 LMX1B EEPD1 TJP2 THEM6 ROM1 ABHD14A LIPE SLC25A5 TCN2 C4A PRPF40B GGA2 NCAPD2 CDKN1C TIMM9 HMGN2 LARS2 NR3C2 LYRM4 ANO6 DAB2IP PTGR2 MBD3 CYTL1 CKAP2 TECR KLHDC8A TTC7A NAV1 SAA1 SMC3 GCAT FOXRED1 DDX31 UNC13C ARHGAP11A ALDH6A1 RPS8 ERMP1 MEX3D NT5DC2 ACYP1 LAPTM4B IGF1 H1-10 RIPOR2 NPNT MYO19 PANK3 CCNB2 BDH1 BMP3 HIRIP3 MAP2 ERG RPL4 SEC11A POGLUT2 NUDCD2 ORAI3 RPS4X CLK2 CEND1 ELF2 ABCA7 ARL6IP1 RAP1GAP SIRT2 NIN METAP2 CDH2 SENP1 CYP1A2 ISOC1 MAN1C1 FAM110C PAN2 PCCA NUP188 SIAH1 CADM1 SPATA6 UBE2C DDI2 HLTF SPINT1 TGIF2 KAZN C1QL1 CKB MECR TSPAN15 KDR PCDHGB7 TUB GADD45B DMKN BCL7A PAQR8 USP12 UACA PCSK6 AHCYL1 CRY1 SORBS2 EEF1G SLC25A10 GCHFR COMTD1 PPP2R3B LMNB1 CPT1A CCDC28B PTRHD1 PLXDC2 PHC1 STEAP4 LUM HIF1A ETS2 TSKU ENDOV C14orf132 TMEM160 BGN SMC1A ZNF395 DIPK2A WWC1 DCAKD FGFR4 PDGFB ADCY2 SYT13 MAGI3 HMGB1 MCM4 TSN ARPIN WNT4 SDHD ALPL SEMA4C DNAJC6 UQCRH LRRN1 CCDC57 NHSL1 ESRRA PCF11 STRBP TCF4 RASSF3 DNALI1 CGN ZNF672 ETV6 CYCS PCLAF KIFC1 MAL FADS2 SNRPE PRPF38A RDH10 EBAG9 GPRC5B PROSER2 TIA1 COLEC12 DLGAP5 FGF13 PER1 SERINC2 LSR CDC6 NOP53 TNFRSF25 TMOD1 PARP1 SVBP NAXE SPAG5 SNX27 RBMX BIRC5 PRDM2 TMEM88 SORT1 PSTPIP2 ZWINT DMAC1 FHIT MYH10 DENND1B CCDC126 MYLIP PTPRO SLC25A13 MKI67 HDAC9 TMEM60 MARCHF3 PRPSAP1 OLFML3 EFTUD2 EPM2A IFI30 HAAO SMAD1 TMEM204 DENND2B HYAL1 PCIF1 HSD11B1L MRAP2 RORA ZNF33A ASF1B SLC29A1 TMEM220 DECR1 NNT NDRG4 ZBTB7C NCAPD3 MEGF8 CFI LRRCC1 NECAB1 RAB11FIP4 FAM181B INSIG1 PPP1R3E SERPINA5 GLCE COL4A3 PBXIP1 VPS54 N4BP2L1 MVK PDGFA GPSM1 COL4A4 SOBP PPP1R13B PHYH PRTFDC1 IFT81 CXCL14 BHLHE40 RARA H3-3A NPM3 FBL MIS18BP1 NPHP4 POLE COX7C ARNT2 BLMH SLC4A4 ARL5A CTDSPL SMIM19 LIG1 ARF5 RPS3 HYI ARRB1 OSTC TNNC1 AURKB TMEM223 NTAQ1 FOXO1 HAUS4 DHRS11 TFAM SUCO RBM17 PRR15 FAM221A WDR82 RGS9 THOC6 SERPINB1 PRR11 H2AZ2 RPL7 KCNK1 DHFR TRAPPC6A KLHL29 TIPARP ZNF33B CENPU CCDC24 OLFML1 ACY1 CLN6 NDUFA10 DGLUCY N4BP2L2 PIP5K1B KMT5B TROAP ZNF22 HSP90B1 CPVL GCSH PLEKHG1 TMEM161B SCARA3 COL4A6 SGPL1 FUZ DUT RSBN1L CHKA MPHOSPH9 PNMA3 FZD2 SPDL1 ADSS1 SMAD3 SNED1 SLC6A6 CYP1A1 PLCG2 ALDH1A2 SMC4 METTL3 NRXN3 RASA4 INAFM2 SERPINA3 NAA40 PPT1 CLDN10 SLC23A2 CCNB1IP1 NMNAT3 PTMA DYNC2I2 UGCG HNRNPA1 RGS5 ANK2 FOXM1 ACSS3 PTPN18 RFC4 SYNE2 SLC4A11 TMEM201 ABLIM1 MAD2L1 ST6GALNAC4 ZNF385A ZNF710 PDZRN4 GCA PPM1E FGF11 TRAM2 ANP32E PBK SLC25A1 TRIM62 GMPR POLA2 CLEC11A CLSTN2 SBF2 HIPK1 TULP3 NPC2 TRIB2 BCOR RBM38 GUSB AEBP1 DNAJC4 SLC25A27 CDK2 CHI3L1 TRPS1 IMMP1L CAPN6 MT1X RAB38 CLUH STXBP2 REPS2 TTC19 TLE1 ARSD GDPD5 ATP5PO AXIN2 BCL2L11 TARBP1 SYTL4 PHTF2 CDKN1B THOC2 RNF150 KIF2C NDUFB5 UQCRC1 AASS HOMER1 WNK2 FUS TYMS COL6A1 GZF1 COQ9 C1orf198 SCNN1A TMEM97 NDRG2 NDUFA1 EDNRB GGCT ITM2C EBP DNM1 PLXND1 DHCR7 RIN2 SMC5 HOMER2 POLI UQCRB RAB11FIP1 FGF9 C4B FGF10 CDON SKA2 CRB2 SLC12A4 MIS12 TMPO SREBF1 CLPX CDCA3 ZNF354A TMPRSS3 NDUFS3 TEF ADCK2 MYO18A DBP KPNA2 DENND5B EGFL6 COL26A1 TMEM168 C17orf58 F11R TENT5C PRKCD MSH2 COQ10A ZNF529 CDH23 DRC8 STARD4 BCAM SALL2 PDPR CKS2 PODNL1 KHDRBS3 KATNAL2 MMAB RGL1 TM4SF18 ENTREP1 C2orf72 SKP2 TMT1A KAT8 CA3 PRIMPOL CD302 TRAF5 POLD1 ZFYVE19 MLLT10 TMEM178A C2orf68 COMMD2 RPS16 HMGB2 CHRNA5 ATP1A1 PSIP1 PIGS STMN1 SVIP RASSF2 UNC93B1 SHMT1 INIP MIMS2 PPARGC1B SLC20A2 NDUFA5 ZNF83 ACAD10 NCAM1 DCN NASP COL4A5 PLD6 PHYHD1 PARD6A FBXO4 PCOLCE ARID2 FAM169A SHCBP1 RNF138 LYNX1 ITPKB MCM7 SNX4 KIF22 SERPINF1 ANGPTL7 CHCHD4 RGS3 CTNNBIP1 ENPP5 NUP107 TPRN ITGB5 XPA OSBP2 TMEM135 PER3 DAAM2 PNISR NDUFV1 PLCE1 ATXN1L RASL11A TIAM2 TCAIM CDK1 MICAL2 CHCHD10 ATP5PF HTRA1 TGFBRAP1 GSTM4 CENPF MAP3K6 DHRS13 SUSD2 FRMD3 P4HA2 ANKH NUSAP1 GTF3C4 DENND6A TMEM205 RAB17 SORBS1 TSLIG3B ZNF780B TSPAN6 C8orf88 LMNB2 RUNX1T1 TCHP COLGALT2 ZNF740 LSM5 WNT8B APOL4 TMTC4 RRM2 ZNF331 ARRB2 CMC4 PCCB PRMT6 PCDH7 SORL1 SAMD1 SLC8B1 SLC26A4 COX5A ZBTB5 PTPN2 ACBD7 MPP1 NREP TMCC3 HNRNPA1L3 RASGRF2 SEPTIN4 CHSY3 SLC46A3 FAM20C GAB1 WLS NEBL NEMP1 TMEM192 ITGB4 ZNF423 CYP27A1 CEP70 EIF3K DNMT1 ARHGEF26 ZNF292 GTSE1 APH1A F13A1 ANKRD9 CACFD1 RAPGEF3 SLC40A1 DARS2 PROCR NCAPG2 SERPINI1 PHB2 TSEN15 FAM76B EMILIN1 ALKBH7 TCF7L1 CCDC14 PCMTD2 LDLRAD4 TRAM1 APEH ADGRA3 CS NDUFA6 TRIM59 CENPV PCDHGC3 UQCRC2 PGAP3 PRC1 FASTKD1 NIFK KCTD10 TAC3 APOD ECSIT LIX1 MAF PEX1 ZNF521 MRPL21 PRKCZ TFAP2B SLC46A1 NUCKS1 ASRGL1 DNAJC17 ARHGEF6 COA5 CKS1B RPL39L DYNLT2B PMP22 MRPS9 CA14 FH MLLT6 POU6F2 MRPL12 EPB41L1 RTKN FXN TBC1D12 SERINC5 PPIC ERRFI1 SCAF11 SSRP1 PPARA GGT7 FAM156A CBX5 PSRC1 KLF3 TENM3 LYSET ATP5MC3 KIAA1671 LZTS1 RIF1 FUOM MAP4K3 SLC25A40 SPOCK2 ZNF618 COX6B1 HMGB3 TSPAN4 DENND2A ACER3 ZFHX3 GLT8D2 COPG2 EEF1A1 PHF7 SHF CCNB1 EMX2 NR2C1 NDC1 NUDT3 MTERF2 TOP2A FAXDC2 CLK4 UBE2T CHST1 AKAP13 NIPSNAP2 ADGRA2 CCNP ANKRD10 VHL NATD1 POLD3 GGH ENO3 CA2 TM7SF2 SHPK TAB1 LLGL2 TDRP ZNF48 CASD1 SFXN4 MCM2 PCNA FANCI MACROH2A1 ACADM SLC16A12 SLC22A17 CDKN3 NPBWR1 MCM6 PWWP2A CCDC8 CSAD ATP5F1B TMEM100 TTYH3 CDK14 ECRG4 GTF2IRD2B ANAPC16 RBP1 ACADS CGNL1 IL13RA1 HDAC4 AMOTL2 PLD1 GSTZ1 PDZD2 RPL21 PAGR1 MYO15B EHD4 ZNF789 GTF2IRD2 USP1 MYO5C RIC3 TAFA5 MACROD1 IDH3A B3GNT7 CARF CDYL2 PXMP2 MFAP2 IGF2 KIF23 NELFCD TMC6 CDCA7L PATZ1 ODF2 LMCD1 FAP TMEM130 ETNK2 TPT1 HDAC6 MARCKSL1 TEAD4 SLC37A4 HMGN3 DHTKD1 PRICKLE1 MCM3 JADE1 ZNF362 COL6A2 PDGFRB C2 MGME1 APLN MIF4GD HLA-DPB1 CLDN11 MAML1 SERPINB9 GPC4 STMP1 GARRE1 LRIG3 FNDC5 MELK AQP1 VPS36 ULK3 EGLN3 BACC1 TXNDC16 AGO1 PDHB DNMT3A THAP12 FAHD2B BUB1 MAN2A2 LRATD2 PELI1 ATAD1 ATAD2 LOXL3 DLAT GSDMD RGS7BP XXYLT1 HEG1 ANLN PDZRN3 RPL3 GLRX5 SUZ12 ERI2 CPNE2 VAV2 EFNA5 SNX30 UCP2 RDH13 SFPQ FEN1 KANK2 CXADR PCDH18 PTGDS LSP1 TBX2 GOT1 OLFML2A CIRBP MATCAP2 CACNB4 ARVCF TPX2 UNC13B TSTD2 RAD1 ST8SIA5 NSMCE4A KAT6B ANK1 SCD IDH2 RFLNB SPON1 NUAK2 PHF19 GBGT1 ZNF770 ATP1B2 GFAP RPL36A ARHGDIB CSRP2 AUTS2 TSPAN9 DLD ARGLU1 FRY WDR54 AMT XPO1 FAAP100 STK32B ALDH7A1 HOOK3 CYC1 PLK1 TFDP1 NDUFAF4 MCRIP2 GPX3 TBC1D5 C17orf75 CMSS1 RPP40 IFNAR2 RPS23 DIP2B CYTH3 TIMM21 ITIH3 MED12L GLE1 MIDEAS ATP5ME ATP11B PPP1R3G SV2A CLEC2D ASB13 SEPTIN8 SETMAR HAGHL COX5B POFUT4 IL11RA GHR AFG3L2 TOP1MT MLLT3 NEDD9 AJAP1 TAF1D SEMA6D NID1 UBR2 ATP5MC1 EHHADH GAS2L3 COL8A1 MAN1A1 IFT27 TLCD2 GLDC RUBCNL EFNA1 HADH SLC25A25 ALDOC PEX6 FBLN1 GLIS3 CRLF1 MYO1D PFAS LRIG1 TACC3 DCLK2 BEX2 EIF3L VLDLR MEGF10 TNNT2 CIMAP3 SLC18B1 RPL5 ANP32B CHST14 KCNK5 SLC25A6 PRADC1 SLC27A5 DDX17 OPN3 STXBP5 RFC5 LDLRAD3 VARS2 CDKN2C SLC22A4 LBR MIA ZNF43 SIRAL2 GOLGA7 GALNT6 RERG RAB11FIP2 KCTD12 ATP5F1A NAPRT SIAE MDC1 COX7A2 EPHX2 ZNF785 EPHB1 FMC1 PDHA1 DNAH8 HPCAL4 EDN3 CPT2 COL6A3 MACROH2A2 MRPS25 CEP57 DEK BBS1 PTPRU POU3F3 CADM4 FOXO3 COX4I1 DTYMK PRKG1 SLC24A1 PTTG1 DNAJB5 ACAT2 APOE ORC6 SOWAHA GOLT1A SORD SLC12A2 KIF20A PLEKHG3 OGDHL PTGFRN TMEM64 XAGE2 ACSL1 ADRB2 FADS1 NHLRC3 ZP4 CHRNB1 SLC19A1 AFAP1L2 CCDC141 C22orf39 EXOSC10 TK1 COL8A2 NTN1 KIF26B PTK7 BUB1B PDE7A NEIL1 GJA1 FOXRED2 FBLN7 MCM5 MYMK TGFB2 CRLS1 RACGAP1 MREG ENSA TMEM45B SLC43A3 JMJD7 ATPAF1 CD74 ARPIN-AP3S2 PLEKHG5 CDC20 IFITM2 ADM JDP2 COX7B RAB20 LHFPL6 EIF2B5 SH3BP4

Column: 41598_2020_64311_MOESM10_ESM.xlsx-Primers-Final-Gene
Caption: the Harvard Primer Bank database68–70 or designed using the NCBI Primer-BLAST tool (Supplementary Table **S9**)  Supplementary information10
Genes (22): TMEM204 RAB7A APOD CDKN1A TMEM178A TP53 LUM MAPK14 MYOC SLC4A4 AJAP1 CDKN2A CDK4 GADD45A APOE SLC4A11 CLDN11 CDK6 CD44 DCN SLC16A1 LMNB1
